Paper: PMC6032390
Gene lists read by software from the paper's tables and supplementary files (Rummagene). Names were converted to human gene symbols, whatever the organism studied; row order is not kept.

Column: ijms-19-01760.nxml--Primer
Caption: affected the differentiation of adipocytes and DEGs during various stages and is shown in **Table 4**  Primer sequences for target genesABCA10INSIG1LPLPLA2R1FABP5PPARγFABP7HTR2Aβ-actin
Genes (7): ABCA10, FABP5, FABP7, HTR2A, INSIG1, LPL, PLA2R1
